Source: Rummagene, which extracts columns of genes from supplementary tables. Genes are given as human symbols even where the study used another organism, and not in the table's order.

Genes (181): MAT1A, FAM131B, MXD1, EFNA1, MT2A, GSTA4, NFE2L1, ELF3, RHOF, ALDH1B1, GCNT3, GSTA2, KIAA0319, HBEGF, SPRY4, NR4A1, FYB2, SLC2A2, RELT, CLMP, PFKFB3, AGMAT, DKK4, LNP1, HPDL, PBX4, ADH4, TSPYL2, RNF183, INSIG1, BNIP3, EGLN1, C11orf86, P4HA1, FOS, DNAJB9, APOL2, CATSPERB, FAM161B, STEAP3, NEB, APELA, SLC6A8, KCNK10, HLF, JUNB, MRC2, PIK3CD, ITGA5, ULBP2, P4HA2, ATF3, IL6R, HCN2, ARHGAP4, NR4A2, NIPSNAP1, DDIT4, TINAGL1, ADH6, TUBA1A, PDK1, WDR72, IRF7, TCAF2, MYBPH, TMCC1, MYO18A, EHHADH, DUSP5, STON2, PLAUR, CXCR4, GLB1L, FZD2, INSIG2, ENO2, PDE2A, RNF19B, CSRP2, STYK1, HKDC1, KDM3A, SLC35E4, RNF24, AFM, CFAP96, ADGRG5, ROR1, NHLRC1, LDHD, TPPP, ANKRD37, NOS1AP, KDM8, F2RL1, RTN4IP1, HMGA2, CLEC3A, IDNK, NR1D1, GALNT3, SEMA4B, GPX2, HK2, CLDN4, NPC1, ANKRD31, PGK1, CPS1, FUOM, ALDOC, SLC16A3, COL26A1, RARRES1, GJB3, PFKFB4, VEGFA, FAM13A, GDF15, PLK3, FJX1, ELAC1, PPP1R36, DUSP1, SLC25A35, FABP5, EEF1A2, EMP1, IPMK, PLOD2, NDRG1, MBLAC2, BNIP3L, C12orf56, CCR1, BHLHE40, PAMR1, PCK1, EFNA3, GAST, ERVMER34-1, TMEM163, GCFC2, SOX2, FOSB, NOX1, DYSF, BNIP5, RHBG, ABTB2, ZNF239, FSCN1, PAG1, PPP1R15A, SLC33A2, GBE1, MICB, LRFN1, ALDOA, MXI1, POFUT4, SOCS3, CHST7, OSGIN1, MAFF, GLYATL1, VARS1, GPRC5A, CHI3L1, FDXACB1, RNF223, BAAT, LDHA, B3GNT4, TNFSF9, WNT9A, CCDC18, PLIN2, APOBEC2, PDZK1IP1
Column: Table2.XLSX-dCaco-2_OD-Differential_expression_of_the_core_gene_set_reacting_to_chemical_hypoxia_stimulation_in_differentiated_Caco-2_cells_upon_oxyquinoline_derivative_treatment; Table2.XLSX-dCaco-2_CoCl2-Differential_expression_of_the_core_gene_set_reacting_to_chemical_hypoxia_stimulation_in_differentiated_Caco-2_cells_upon_cobalt_II_chlolide_treatment; Table2.XLSX-uCaco-2_OD-Differential_expression_of_the_core_gene_set_reacting_to_chemical_hypoxia_stimulation_in_undifferentiated_Caco-2_cells_upon_oxyquinoline_derivative_treatment; Table2.XLSX-uCaco-2_CoCl2-Differential_expression_of_the_core_gene_set_reacting_to_chemical_hypoxia_stimulation_in_undifferentiated_Caco-2_cells_upon_cobalt_II_chlolide_treatment
Caption: Click here for additional data file

Genes (1090): JUND, GLIPR1, RAB30, CBFA2T3, ENPP2, KCNJ14, HYAL4, SALL4, MYCL, NFE2, PLIN2, SYBU, MAN1C1, PLK3, KLF15, DUS4L, TEX29, SLC26A7, BAAT, CD55, GINS2, DUSP19, CHPF, SCN1B, HEPACAM2, NOCT, RNF24, TPPP, TMEM92, GRIN2C, OSGIN1, PNKD, AGAP1, SCG5, ZP3, PNPLA2, CXCR4, MALRD1, CFAP43, PDLIM3, HIVEP2, CCDC170, APOL2, SYK, NCMAP, SLC16A3, NEB, EXOC3L4, MSMB, ZG16, TNNI2, ARHGEF38, HAGHL, TECTB, CREB5, SLC20A1, ARHGAP30, PMFBP1, NXPE1, STEAP3, PAM, LDHD, PVR, KLRG1, SCN3A, ZNF763, HMGA2, MYBL2, UPK3A, H2BC11, SLC9C1, IGSF3, C8B, BDH2, GPC5, KRT20, FLNB, DSP, VEGFA, TIGD1, FABP5, PBX4, BEST1, ETAA1, ZFHX2, ZNF367, PIM2, LRRC49, DECR2, GJB2, TP73, SLC13A2, CFTR, DDIT4L, CLBA1, PIM3, FHDC1, ZNF292, TTC34, WDR35, GEM, MRPS26, AGPAT2, FAM186B, MUC5AC, DHRS2, TM4SF4, TUBB2A, TNNI3, OLFML3, KLHL31, ZFP69B, BORCS5, RELB, SLC24A1, NOS1AP, CLIC5, SH2D2A, DDIT3, VWA2, QRICH2, SH2D6, SLC1A2, SLC10A4, PLB1, GRB14, TRIM17, ARHGAP45, SEMA4B, UBASH3B, SMPD3, SEC24D, RFX2, IFI27L2, PCDHGB6, GPR37L1, AOX1, SUSD3, ATAD2, RHPN2, OPRD1, EGLN1, DOP1B, ADGRA2, ZNF572, ETFRF1, TENM1, HAP1, TRAF1, MPP3, CFAP263, PKDREJ, TERT, ZC3H6, ACTG2, BIVM, CP, CCR1, ARFRP1, GLUD2, PRRT3, GPAM, RHBDL3, CD96, PLXDC2, NFE2L1, HECTD2, NOSTRIN, SLC22A25, SPSB2, SYDE1, NHS, F2RL1, EEF1A2, C1QL1, SLC2A14, CBARP, E2F2, RBM15, PGGHG, TSPAN32, EIF2AK3, ARFGEF3, C11orf71, CYSRT1, RTN4R, ZNF429, E2F7, MTHFD2, FHIP1A, ATP8B2, CAPN3, ACADSB, SULT1B1, HHIPL1, LRP4, CHI3L1, CCDC18, RASGRP1, GLUD1, FYB2, CITED2, PDE2A, P4HA2, ACCS, PTPRA, KIAA0040, TNNT2, KLF4, TFAP2C, ASPHD1, ACY3, PAMR1, DUSP6, KIAA0319, ATP6V0D2, CAVIN3, TBCEL, C8orf58, MCM10, HYAL3, GPA33, PLEKHG4, LOX, PGK1, PRADC1, JUN, H2BC26, IFT27, TINAGL1, SLC39A2, PHF1, RARRES1, LMCD1, FMO2, ATP10B, KIF22, PPBP, ST6GAL1, UGT2B17, TNFAIP8, H2AJ, TMSB10, PTGIS, CDC45, VDAC2, ENO1, BFSP1, GDPD2, OAT, SLC30A4, PLXNA2, SCARF1, KLF16, KLHDC9, IL18BP, SLC27A5, CKB, GNG5, ZMYND12, TMCC3, GPAT3, LNP1, FIG4, ANXA8L1, ORM1, HAVCR1, SEC31B, CHST7, APAF1, ANKRD37, KLF6, KYNU, DKK1, ABCA7, MTFP1, GPR157, LSR, TTLL6, ZFP36, RTL5, PCNA, ANGPTL3, ZNF879, COPZ2, SLCO4A1, CYP2C9, TFRC, RFX5, HSPA12B, BNIP3, SETBP1, RASD1, ENPEP, CYP2S1, SEC24A, TUBA1A, CCT6B, MT2A, INSIG2, PLA2R1, GPR135, CCL20, MUTYH, CSRNP1, PEG10, E2F1, PLBD1, C11orf86, HKDC1, MATCAP2, ELF3, NDP, SLC2A5, MMP11, GDF15, IPMK, LIMCH1, B3GNT7, HRH1, CFAP96, TPRG1, YY2, GJB3, DUSP1, PLAUR, GLB1L, CYTIP, DTD2, PRRG1, B3GALT5, APOBEC2, BEND3, PIK3CD, MND1, C1QTNF6, GRIN3B, FAM114A1, ETS1, PDGFRB, RNF19B, CCDC71L, EPHA6, BRICD5, ALDOC, FREM2, RIMS4, RHOF, P2RX1, HLF, ITIH3, POFUT2, CDCA5, IGFL4, ROS1, ELFN1, ATF3, APLP1, HPDL, ST8SIA6, NIPSNAP1, HOXA9, CEMIP2, KRT4, EHHADH, AQP7, RASL11B, MVD, RNF223, TCF24, SPTSSB, TSC22D2, PIF1, ELOVL2, BNIP3L, SARDH, TCTN1, SLC6A8, GRIN2A, AKAP3, CAV1, PGAM1, NDRG1, NXPH4, C19orf44, TK1, ALDH1B1, PDZK1IP1, GLYATL1, IQGAP3, FOSL1, PLPP2, CELF3, RWDD2B, ATP13A4, NLRP6, CFAP221, CLYBL, TBC1D30, GDPD1, LRFN1, RELT, TOB1, ZNF69, RPS6KA6, ARL15, GAN, VSTM5, CEACAM1, SLC2A1, CCNE2, PIGF, CRKL, ZNF554, UGT2B7, ME1, ESCO2, FAM111B, ERO1A, PJVK, SMIM24, ADH4, STON2, PPFIA4, P4HA1, FOS, EIF1, ELAC1, MAPK8IP2, CLSPN, CAPN8, SLC22A9, PIR, JMJD6, SNX25, MRPS6, PSMC3IP, PAH, SLC2A2, WNT11, HK2, CYP4F3, SLC35E4, GABRB1, SLC60A1, TCAF2, PRUNE2, TMT1A, LIG4, TNFRSF10D, CD3G, RBP4, CLDN4, PCLAF, PDE3A, RASSF3, CLDN19, SLC38A4, TRIM50, POTEE, SLC25A35, ITGA5, SLC38A6, HASPIN, COQ3, KLHDC1, ZDHHC14, ALDOA, FBL, PITPNM2, EBF2, EHF, ATP6V1E2, LDHA, NUGGC, MYO18A, IKBIP, GNG3, IDNK, CLN3, MYLK3, SHH, CPS1, ARID3B, DPCD, CCNP, CEACAM5, RIDA, HP, MYBPH, SPA17, KDM3A, KATNAL1, CYP3A5, LGR5, H1-2, SH2B2, CCR3, BMP6, ID1, MYOF, CSRP2, MAT1A, DUSP5, COLQ, RELN, PAG1, CCDC78, NUDT6, TUBB2B, NHLRC1, FSIP2, LOXL2, HILPDA, LDLR, PROC, ZNF844, NKX1-2, DNPH1, GRIK4, FAM131B, MARCHF1, ZNF117, SLC4A3, PPP1R13L, GPD1, SCUBE2, RUMY4, GCOM1, LGALS14, YEATS2, TMEM86B, CD300LF, DUSP8, ONECUT2, WNT9A, TM4SF20, STUM, MAFB, GABRR1, APOBR, SHBG, DDIT4, VARS1, SMAP1, ACTL10, AMOTL2, IL1R2, MEX3D, GPRASP2, GDF9, HIGD1A, WDR72, CYP51A1, DZIP1L, SCGN, MX2, CTTNBP2, CDA, FCHO1, ARMCX4, AFM, CDR2L, NRBP2, ARV1, SGMS2, TLR5, KIF12, CLDN16, XDH, KLLN, METAP1D, DYNC1I1, PEX11G, SORL1, AADAC, TNIP1, HSD3B1, GLDN, TDP2, GAPDH, SLC5A1, PTGDR2, MAML3, LIN54, SDCBP, PPP1R12B, SCEL, PNMA5, SOCS3, CCDC28A, PLAC8, RIMKLA, FDXACB1, SLC29A4, NINL, CAPN9, SULT1E1, PLOD2, POLR3G, CHEK1, RUBCNL, POLD3, KRT15, GABRD, LHX2, ZFP41, TTC6, SOX2, DSC2, HSPA2, RAB27B, ALDH3A1, A4GALT, SPRY4, LGI4, FTCD, BMP2, UGT2B15, KCMF1, GPI, WIPF3, PMEPA1, TRIM67, FAM89A, IMPACT, CHAC1, MCAM, FHL2, FEN1, RPE65, TAS2R38, ISM2, ZNF764, PIANP, ADTRP, ZNF594, PRMT3, TSPAN7, RMDN2, HCN2, RRS1, SLC45A3, ASNS, WDR76, MICB, NEDD9, GAST, STBD1, TMEM42, IL27, HECW2, GABRA4, ZNF575, ZNF703, UPK1A, POLR3D, ESYT2, NRN1, F10, TMEM145, SOX5, FRMD3, SLC25A21, OXT, MAFG, RAB27A, CYP4V2, AQP12B, DTL, HFM1, FUZ, ACP5, AK7, NOX1, GSTA1, CKMT2, DKK4, SERPINB6, ADGRG5, RIIAD1, OSR1, MBLAC2, SPAG4, C12orf56, AIF1, PPP1R15B, ADH6, ROR1, RNF183, TNS1, RBM45, WEE2, SCN5A, LRRC9, NEURL2, OLR1, FOXO1, TGFB1, ZNF747, TBC1D19, GNE, BARD1, RFFL, EFNA1, TOR1AIP1, MXI1, MOGAT2, SLC36A1, IGFBP2, PLEC, TDO2, B9D1, NAV1, ESAM, MAP2K6, SLC11A2, RHBG, HS3ST3B1, PFKP, POFUT4, SERPINA11, FXYD5, KCNK15, PCK1, ZNF772, IFT38, SERPINA6, INSIG1, CDCA7L, SORD, SMAD1, KIF1A, WNK2, SRGAP3, SLC15A1, NFKB2, CSPG5, BHLHE40, ZDHHC11B, NR1D1, INHA, C17orf78, ORM2, PPP1R36, KCNA7, PFKFB4, CEMIP, MAFF, FAM234B, PKMYT1, GPX3, TMCC1, IL2RG, FKBP7, NT5E, MNMIP1, USP37, NMB, NDUFC2, S100G, HOXA5, ADAT2, BANK1, EFNA3, HPX, BNIP5, FUOM, CCDC40, MELTF, EMP1, PAQR6, SMPX, ATF7IP2, UGT2B10, COX18, PERCC1, HAPLN3, SHD, ACOT12, CCNE1, E2F8, CCND1, RAD51, LZTS3, SLC10A2, NFKBID, TRMT61A, EFNB2, FBP1, DNAH6, RAB6B, ART4, CEP128, TP53INP2, PZP, ENO2, TICRR, NR4A1, GPR153, HEXIM2, FSCN1, KDM4B, PCDHGA1, CCL28, ZNF239, EPHA2, GPX2, TSPYL2, ACTR6, GPX8, SIDT1, SMAD7, CDC6, CX3CL1, APELA, CLEC3A, RND3, ZNF488, IL6R, FAM161B, IGSF11, PDK1, AGXT, PITPNC1, ZNF485, ETV5, TMSB4X, GCFC2, DRC10, GREB1, AQP10, JUNB, DNAH3, DNAH11, SLC19A3, RUNX3, ZNF311, TNFSF9, DPPA3, APOBEC1, RTN4IP1, YOD1, DIXDC1, MCMDC2, NR4A2, ORC1, UBLCP1, LVRN, GM2A, MRC2, CDC25A, FOXJ2, CPAMD8, MAOA, OPTN, PDE10A, PKM, CCDC148, EEF1AKMT1, ZFP2, HAL, MMP1, FOSB, SLA, MASTL, MAGIX, MEX3A, GSTA2, ENPP6, GPR137B, DLL1, N4BP3, TG, SGCB, STYK1, SPOCK2, SLC29A3, ENTREP2, CDT1, SYT8, SEC16B, ITGA2, GRTP1, FADS6, SUGCT, WNT5A, C2CD2L, SERPINA4, SLC1A4, CTNNA3, H2BC21, IFT70A, CD4, AKAP7, HOXC11, FOXQ1, RASSF1, ADGRG1, TMEM52B, PID1, CLC, HPR, SPATA31H1, GSTA4, KNG1, DOC2A, JAML, DUSP4, RCBTB1, LRRC7, KCNK10, ITGB3, DYSF, PRKAA2, TCF19, MAP2K1, PTPRB, ZNF300, MXD1, PNCK, SULT1C2, CATSPERB, BPNT2, ADAM23, ULBP2, PYROXD2, SSC4D, ELAPOR1, AGMAT, CALCR, PPP1R15A, FAM217A, SCN3B, IRAK1BP1, KDM8, SLC2A3, ATR, GABRA2, CHAF1A, DEFB1, CFAP70, LCN12, ANKRD31, DRC12, SLC43A1, ZFP69, GRIN2D, GBE1, ADAM11, IRF7, PRELID2, GSAP, UGT2B11, LBX2, CD8A, SKIDA1, CYP2C19, VAV3, PAPLN, CEACAM7, ARHGAP4, TRIM66, SLC14A2, MAPT, RHOBTB1, EXO1, RRM2, SAP30, STC2, CDR2, CPB2, COL26A1, DUOX1, UGT1A1, PHLDA2, UHRF1, ZNF114, H2AC11, TIMD4, TPI1, CSF3R, PLEKHA2, CDCA4, C6orf132, ABCA6, SFN, ZNF546, PFKL, CCNB1, PLA2G4E, RCN3, INO80D, SPIN2B, CEACAM6, CDH24, NLRX1, NPC1, FBXO34, PIM1, HOXA7, WDR88, SLC10A5, THSD7B, FNDC3B, CRABP2, H3C10, SLC33A2, HIF3A, PFKFB3, DNAJB9, TOMM20L, SFTA2, TMEM163, GATA2, ABCG2, TMEM39A, DSG2, USP45, CYP4F12, GCNT3, SLCO2A1, AMH, TMBIM1, TBC1D3L, PDLIM2, MYOM1, AK3, GALNT3, EBI3, LRRC66, FZD2, BIRC3, DRC7, ABTB2, ERVMER34-1, SAMD4A, FLG, TBX15, KBTBD3, DCLRE1B, PCED1B, RNFT2, RHOQ, LHX4, BCL3, HBEGF, TNXB, EMP3, UNC5B, FJX1, TGM2, RASSF7, FER1L5, GADD45A, CTXND1, COXFA4L3, MYBL1, KLF11, APOA4, IGDCC3, GOLGA8A, HAS3, FRA10AC1, GPRC5A, GUCA2A, B3GNT4, FAM13A, SEMA3A, OXSR1, RUMY1, ERICH4, SLC47A1, GNRH2, WDR54, ACSM2B, BCL2L10, CHRNA2, ITIH6, AGBL2, RNLS, CLMP, GLIPR2, VANGL2, SLC7A2, RNASE2, ARG2, MRM1, ADH1B, FERMT2
Column: Table1.XLSX-dCaco-2_OD-The_full_list_of_differentially_expressed_genes_in_differentiated_Caco-2_cells_upon_oxyquinoline_derivative_treatment
Caption: Click here for additional data file

Genes (2378): NDOR1, MUC17, ZBED3, ARPIN, IL1R1, MSH5, HP, BACH1, TP53I3, ERFL, VSTM5, DDC, GATD3, FAM24B, LBHD1, SLC9A3, CAMKV, LCT, SLC26A5, INSIG1, NAA25, STBD1, BIRC3, CLYBL, SLC10A2, RBM11, HSPA8, NEURL1, RABAC1, IGHMBP2, RPTN, PROX2, PLEKHM3, TMEM132A, DBH, ASPH, XRN1, CFAP47, CAPN9, AGXT2, C2orf72, PRRG2, TSHZ1, RBBP8NL, DNAJC2, DEPTOR, FEM1C, BLMH, DLEC1, CAMK2A, CLCF1, MALT1, ABCA9, SLC15A1, REEP6, KRT6C, PAMR1, SF3A2, NBEAL2, ZNF470, SERPINH1, MTERF2, ARHGAP28, KCTD11, TASOR, RCBTB1, ACTL8, ARL15, DKK4, SEZ6, TMEM64, PER1, CHST7, FASTK, KIAA0513, TMEM82, ALG6, LGSN, POU2AF3, ADRM1, ZNF747, NTN4, HHIPL1, KLF6, ZFP3, DNAH2, SERPINA10, MARS2, SINHCAF, ZCCHC14, LGI4, MRM1, RNF128, SLC19A3, NMD3, BPNT2, FABP5, GPLD1, FSIP2, ERVMER34-1, EMID1, NNAT, CCDC78, CP, ADH1B, KITLG, PPP1R36, PRDM11, SLA, FAHD2A, SVOP, PLAC8, SLC22A25, COL26A1, F7, ZNF90, ZNF514, GAMT, METTL27, JAKMIP3, OVOL1, UBTF, HPS6, PDZRN3, PPM1N, MALRD1, MTF1, CATSPERE, TSEN15, CHST12, ZUP1, ATP6V1E2, SNX10, TAX1BP1, SLC38A7, OLFML3, TMEM129, SCNN1D, CRACR2B, P4HA2, CEBPA, SMIM24, KLHL13, MCF2L, FTH1, OGA, HOXC11, CHST9, GPR137B, GREB1, FADS1, DNAJC25, POLR3D, KBTBD7, PAK6, MED31, CCDC170, ZG16B, CCDC186, CHAC2, TFF2, ADAM23, LIPT2, SULT2A1, MYO7A, ZBTB43, MT1H, ZNF280A, DNAH11, HMGA2, CYP2D6, ZNF69, CERS4, EPOR, CFAP70, KCNA7, ANTKMT, LIN54, SYT16, RNF24, KLLN, IGDCC4, ZBTB25, RND1, SLC8A1, SOD1, ALDH1L2, CSF3R, NLRX1, BARX2, ANKRD1, STOX1, DIO1, MYC, SCUBE2, LGR5, MTFP1, MID1IP1, TDO2, LVRN, PRKACB, WNT11, NFATC4, SLC2A10, NRIP3, TRABD2B, RANBP10, NIPAL2, SLC22A9, ZNF823, CDKN2D, DNAJB1, RBP5, TG, AMOTL2, TMEM72, SNCAIP, ENPEP, CCKBR, AMIGO2, CDK14, ST6GALNAC1, HOXC12, IL32, PRKCA, BMP2, YEATS2, XKR9, STPG3, LGALS14, TFAP2C, ZNF296, UROD, TGFB1, BCAT1, PITPNC1, PSMD3, SMOC2, IPMK, C6orf47, ABHD15, PELO, GPRASP2, DDX28, SLC29A4, C16orf96, TBC1D7, LEPR, DYRK1B, TPK1, CA8, SLC25A21, LARP4B, PCDH7, APOBR, FGB, SCG5, CRYAB, SAMD8, COX18, RFX2, HK1, ACP3, PCYOX1L, MRC2, NFE2L1, PTGDR2, ABHD14A, ENOSF1, APEH, ERO1A, TUSC3, HES4, GPNMB, ZNF347, ZNF263, CTU1, ZNF318, DNAJC28, BNIP3, P3H4, GCLC, ALDH4A1, TRIM21, OCA2, DNASE1, ETV5, IRF2BPL, PGAP3, NIM1K, CCT6B, RNASEL, ZNF480, RGS10, TIMD4, IQCE, PSAT1, MREG, TMTC4, SLC16A3, SRPX, ARAP3, IYD, ACCS, RRAGD, AGPAT2, SPTY2D1, MAP2K6, RUBCNL, TIPE1, SMPX, NTN3, CAPN6, SERPINA7, OSGEPL1, OSBP2, ANKRD29, CLN8, KSR2, HPX, TTLL1, COL4A5, SMC1B, FAM13A, PABPC1L, ZNF329, PDZD7, RASSF5, SAPCD1, ZC3H4, PEX10, FASTKD5, NAGLU, DNAJB7, FSBP, B4GALNT2, AMH, ZNF70, MCL1, GALNT3, COL11A2, GOLGA8A, SPRY1, ENO1, TEC, ZNF662, IMPG2, DEDD2, LY6G6C, LPCAT3, AKR1D1, SSTR3, ADH4, OXER1, VDAC2, ARHGAP4, SNTN, ACY1, UGT2B15, AIFM1, ANXA1, CYP2C19, ABCC10, H1-2, FRAS1, SEMA4B, FAM184A, ZMYND15, ALDH3A1, TUBB2B, RND2, IRF2BP1, TAF13, RFFL, POFUT2, HDHD2, NAPEPLD, NLRP6, SOWAHB, LRCH1, EXOC3L4, MPV17L, DUSP5, MYRFL, PERCC1, MRPS26, NIBAN1, ECM2, SHH, ETS1, SIRT5, AK8, UIMC1, OSER1, GNAZ, RECQL5, TPPP, NUGGC, PIM1, ELOVL3, UGT2B17, GPR157, PIGA, ULBP1, MID2, CCND1, DUSP6, TNFRSF11A, MLXIPL, JAKMIP2, TTBK1, COMMD8, TTLL6, TXNL1, SLC36A2, EIF4A1, LRRC9, ADGRG7, TBPL2, NPM2, ERBB3, COLGALT2, ARHGEF38, ATG16L2, NXPH1, EGFL8, MX1, PVR, IGSF9, MYH11, C1RL, ZDHHC9, TUBB3, TBX19, ZG16, AKR1C2, TCAF2, SMAP1, ADGRA2, PAQR8, SV2A, AGMAT, SHBG, ZNF704, RAB5IF, RNF126, CYSRT1, TMEM184A, ZFTA, UGT1A1, ADCK1, PIR, TECTB, DPAGT1, LNP1, OXT, KLF9, SLC36A1, ITGAM, TIGD5, NRG4, DEPDC1B, RAB20, SGCB, UGT2B4, KCMF1, HYPK, LRFN4, SLC34A2, COQ5, MMP9, OSBPL2, SLC2A2, NR2F2, EPN3, RXYLT1, MAP3K10, MAFB, CXCR4, COL4A6, C1orf53, VKORC1, S100P, BCL10, CCDC32, PHF7, MSS51, C12orf56, HSPH1, TXNRD1, PPFIA4, REG4, GPR68, PVRIG, CKS1B, TM7SF2, ART4, SPIB, C1QTNF6, ITPR2, PDZD4, CPB2, ACP2, RHOBTB2, POFUT4, SNED1, PCDHGA1, BCAS1, JMJD4, PBX3, GTPBP4, CTDP1, ANKRD61, IFT70A, COL2A1, TJP2, FGA, PARS2, TAS2R5, FXN, FOS, SLC1A2, DDX50, ICAM5, ZFPM1, COCH, DMAP1, BCL2L10, FGD6, MXD1, USP36, CCDC154, ZNRF3, SULT1B1, IER5, GPX2, NPR2, CTSD, HARBI1, MAPK7, RASL10B, ENTPD2, HIBCH, GAPDH, ST3GAL1, CYB5D2, RNF183, HMGCS2, SLC2A3, MX2, OAS3, USP14, BRME1, RBM7, SEMA3A, LCN12, CALU, PNPLA8, EPHA2, N4BP3, SLC6A9, MICB, PAH, BACE1, PDGFRB, DHRS1, SPRYD4, WDR54, MIMS1, C19orf73, RGS20, INHA, ZNF311, NKPD1, PRR18, GLUD2, PEX5L, C1QL4, MAP3K8, RFX5, TM4SF1, FOXL2NB, GASK1B, AIFM2, ALOX15, NEURL2, NSFL1C, CWC22, KIAA1143, MYBPH, SCTR, CEMIP2, H2BC9, MT2A, GPAT3, TRIM17, SEC61G, PFN4, SLC46A1, RNF4, DRC1, HEPACAM2, PEG10, BSDC1, KDM8, IL2RG, CYP4F12, ELL, BTBD16, GABRA2, RPP21, PSKH1, PLEKHN1, SAMTOR, RHOB, CCL28, ADGRG5, FOXA1, TUBB1, CTSO, ATF6B, ALG8, IL15RA, GCOM1, ABCB6, SCRN2, H2BC18, CRTC1, TMEM163, TRIM11, ZNF581, ZBTB42, SLC38A11, ANXA8, PPBP, ZNF493, LDLRAP1, SWSAP1, PLIN4, AARS2, CISD3, SYBU, HBP1, HS3ST1, BNIPL, PRLR, ADM5, PPP1R13L, EPHB2, ZNF222, PDK3, TMSB10, FAM114A1, POGLUT1, GREP1, FKBP14, CFAP221, CTH, STC2, ZBTB21, A4GALT, ENO2, SLC7A4, DLL3, KLHDC9, H1-6, ACADSB, SLC25A26, CCDC159, SLC26A8, SARM1, HSPA1L, GOPC, RIOK3, MYRF, YWHAG, ANXA13, CRISPLD2, LNPK, TMEM45A, CRELD2, COX11, ARRDC3, ATP2C2, IL1B, STXBP4, GADD45B, ZNF75A, CACNA1D, SI, MORC3, FRAT1, MXI1, GPI, UQCC5, LRRN2, AZI2, ARV1, TYSND1, MYPOP, ESAM, RGMA, GNRH1, ARMCX4, DNAH1, SFTA2, NT5E, ACTG1, ANKRD6, SLC37A4, VMAC, TMEM81, MMAB, RNF224, HEXIM2, IRAK4, GALK1, TMEM150C, CLDND1, MTBP, BAG5, PPP1R18, CLSTN2, MED15, PSMD14, TTC9C, CCDC148, VLDLR, CTTNBP2NL, ZNF239, ZNF599, SPAG9, ANKZF1, IFIT2, CTSK, FAM241A, RAPGEFL1, CTXND1, TACSTD2, KCNK10, CHRNB1, MPZL2, TFEC, RHOBTB1, GRIP1, UGT2B10, PKDREJ, AKAP7, ARG2, SLC30A1, LPAR5, LOXL3, OSCAR, C2orf92, CHAC1, TCTA, CPT1B, ADORA2B, NPEPL1, NDRG1, PPME1, ATG4A, CDKL5, STX1B, SQSTM1, IFRD1, ACMSD, LRP4, PSD4, TMF1, HELB, ACBD4, G6PD, CTPS1, ZNF107, FBXO42, ADPRH, PFKFB4, SLC25A35, CHMP4B, PLEKHG4B, ZNF562, SLC39A2, ME1, MLLT11, ADAMTS15, GABRB1, H1-4, TMEM42, PDE10A, SLC38A5, SH2D6, THSD7B, KCNK6, SKIDA1, PLCB4, CREB5, SOCS3, SEC31B, SAT1, FAM234B, GCFC2, CATSPER2, USP40, PHETA1, TCP11L2, SHISA6, BOP1, NYNRIN, MAMDC4, SLC25A10, B3GALT6, ERMP1, IPPK, ZNF786, SERPINE1, EGLN3, MAFF, RHEBL1, TOMM20, CLDN19, TNFRSF21, BIN3, BIVM, RAB30, SLCO4C1, DYNC2H1, GLYCTK, GBP3, BORCS8, RAMP1, ZFHX2, SDCBP, JUN, ARHGAP30, FBF1, NRBP2, IL27, AGXT, VPS37D, SERPINA6, CYP4F2, BNIP1, STIM2, CKB, CPS1, PPM1L, DDX47, EPHA1, GPR39, MCRIP1, SAV1, CCKAR, AKR1C1, SH2D2A, CFAP65, DENND2D, H4C5, MAPT, ZC3H12A, BHLHE41, SLC10A5, MYLK4, PKLR, ATG9B, TRNAU1AP, CSGALNACT1, FXYD3, KCNK15, UNKL, ANP32E, SCN3B, TNNI1, LAMP3, LGALS8, DNAJB2, DISP2, FBXO16, TKT, ALDH3B1, FOXRED2, GRIN2C, VEZT, ETFRF1, CYP2C9, ZXDB, SCML4, UBC, TCF4, KLHDC7A, BMP8B, FAM222A, DACT2, SMPD1, CDKN2AIP, RARRES1, P2RY1, YPEL2, NDRG4, GABRA4, SORL1, PYCR1, LMO7, HDHD5, TMEM143, OAS1, KRABD4, TSPAN18, UGP2, PCED1B, THTPA, AQP10, ZSWIM6, RELA, TMEM92, LRRC31, IZUMO1, ATF7IP2, SLC25A29, SLC7A11, GALT, ITGA2, COPS2, ADGRL3, HGH1, ADAM22, SLC12A2, APOLD1, TAF10, HSPB8, ULK2, RHBDF2, SCN2A, HEMK1, BTN3A1, TNFRSF10B, FMO5, TMEM272, B4GALNT4, SCARF1, PEX11G, SUGCT, F2RL1, ACSM2B, VANGL1, IDS, LBX2, APLP1, CGREF1, DCUN1D3, RNF19B, MR1, LURAP1L, KCNK5, PEX7, RUNX3, MOCS3, TENM1, CCDC102A, SLC43A1, ZNF121, SMIM38, WEE2, KEAP1, HSPA1B, ZNF117, PKM, ZBTB32, SNX17, SLC25A20, ALDH8A1, EZR, ABCA6, CLIC5, RAB36, HIGD1A, SPAG4, PLAUR, PLEKHB1, FGFR2, SPTBN2, ARSI, ZC3H10, CREG2, CNTLN, SATB2, MORN1, MDM4, FSCN1, UBQLN1, CCNB1IP1, HLA-B, IRX3, RABL2B, TIPARP, PRKAB2, PDE2A, SLC13A2, SERPINA12, VCP, EPHB3, RHOG, LSR, NXPE3, EFNA1, PIMREG, LEF1, COQ2, RAB37, MT1F, KLF15, NHLRC1, MACC1, SELENON, TTC34, RCOR2, FAM186B, PYGO1, SOAT2, ARSD, LMO4, SNTB1, PROB1, ZRSR2, HEATR4, PAPLN, IRF7, IGFBP2, SSTR1, KHK, LSMEM1, SERPINB8, HK2, CFAP96, FMO2, ADAT1, CDCA7L, CFAP44, ASPRV1, SLC5A3, BAG3, NPR1, RNF157, SORBS2, CCDC40, CBY3, AKAP3, ARID3B, PSMD13, RWDD2B, IL10RB, TFR2, TNKS, CCDC87, NPC1, CDHR3, VPS9D1, ZDHHC1, TSPOAP1, SERPINB6, PIGQ, SPON2, ARHGEF28, APOL1, HPR, HMOX1, PNMA2, ZBTB7A, RNF19A, RBM33, ABCC3, FBXO32, MGAT2, ILK, TLCD2, TGFB2, KDM3A, SLC34A3, FSTL3, ERCC4, SLC9B2, PANX2, TMEM86B, FMNL1, ATOSB, ELAC1, PRDM1, LAMC2, TBCK, CLK3, FOSB, TTN, HPDL, KLHL21, TFPI, ACTR3C, ZCWPW1, TEX19, ANKRD37, RAB11FIP1, AGBL2, SLC25A38, THPO, TBCD, EGLN1, DCBLD2, ADORA2A, IRS1, SIRT4, STON2, PBLD, SAP30, GVQW3, DYSF, CA9, CREM, CD44, IDNK, TNFRSF10D, CLEC2D, PPP1R15A, SLC25A45, ACY3, SYTL5, FJX1, CD55, PTPRS, DENND5A, EPSTI1, WASF2, INTS3, ACOT12, HOGA1, FDXACB1, TRIM54, HILPDA, TAF1D, GSTT4, MRPL24, FSCN2, LRRIQ3, PEAR1, FUOM, ORAI3, ADGRF3, UCP2, ZNF525, H2BC21, SPATA25, ABCC4, SOX2, LACTB2, INTS5, UPK3A, ORM1, TLX2, CYP2W1, MRI1, RMDN2, MAP3K14, SUMO4, DNAJB4, GSR, RNMT, UBE2O, TIGD3, IER5L, CD96, ABCD1, DCST1, MTCL1, EMP3, TSPAN32, TRAPPC6A, PFKP, CASP1, SYP, CWC25, MED6, TM2D2, EMILIN1, RGL1, FOXN1, FCHO1, SARDH, SPA17, CAD, BMP6, ULBP2, TRIB3, GDF15, DOLK, MSANTD3, APOL2, LRRC1, CSRP2, ZNF136, CYP4X1, KLHDC1, ABCC2, HENMT1, SCLY, SLC5A6, SKP2, HSP90AA1, MDM2, PRELID2, RABL2A, GATA5, CSRNP1, MYCBPAP, ELOC, YOD1, DMRTA2, NRN1, RORA, TARBP1, SLIT1, MRAS, GCLM, P4HA3, ANGPTL4, CCDC17, TPI1, CNN2, AGTPBP1, ZFP41, HELZ, TUBA1A, HSP90AB1, TANGO6, PLXDC2, SELENOK, FAABTP, CAPN3, R3HDML, CCDC175, LHPP, NAT14, ERP27, POLA2, ZNF66, ANKLE1, WNT5A, ANK1, ADH6, PSMC1, ITGA5, ATP13A4, SLC47A1, SPIRE2, SIX5, LRP2BP, RARG, PRMT6, FOSL1, KLC1, TCF24, FAM43A, TMEM106A, MAFG, FAM161B, TRAF6, ANKRD34C, DNTTIP2, SLC33A2, BIK, KCNAB1, EFNB1, G0S2, IGFL4, TRAF1, ALPG, FZD2, ATP10B, PRKG2, NMNAT3, IGBP1, B3GALT9, IFI35, ACP7, HTATIP2, SLC3A2, SLC6A12, WDR81, SLC16A13, RPS25, CD4, SEL1L3, SLC6A20, HSD3B1, SHC3, CENPB, PIGH, GYG2, ESRRG, CARNS1, ZNF641, MT1G, SFRP5, ZFAND5, BORCS7, AGL, SFXN2, PZP, ROGDI, PRDM12, OR2I1, PLAA, PHYKPL, HSD17B8, EMP1, C16orf89, LTB4R2, JMJD6, EYA3, AJM1, CLCN7, HAL, SLC27A3, AMIGO1, KDM5B, SMAD6, SLC60A1, EIF1, DHPS, IFNGR1, TET1, ISG20, RNASE2, RIDA, OCLN, APELA, ROR1, MATCAP2, SDC1, GPAM, UFD1, FRY, UQCC2, ZNF805, TAS2R38, NUDT6, AREG, CAMLG, LDAF1, GJB3, TMEM150A, SLC12A9, TUBB2A, TMEM139, UGT2B11, RPL30, PCED1A, SGPP2, TXNDC5, WHAMM, UPK1A, CFAP157, ARFGEF3, GUK1, FXYD5, SIGMAR1, MACROD2, FGG, UPP1, SYT2, WIPF2, TMEM38A, UGDH, DEFB1, RAB3IL1, PIK3IP1, SLC46A2, FXYD2, B3GNT4, DHRS2, GPRC5A, ALPK3, WNT9A, IGFBP7, FNDC3B, USP51, HBA1, TIGD6, MIDN, HSPB1, SLC2A5, DAP3, TOMM20L, PRRT1B, PLCXD2, PLEKHA5, CHRDL2, SLC22A11, ZNF688, USF3, FREM2, ZNF774, HOXA3, CDR2, FBXL16, VDR, BFAR, KRT4, PRSS1, TNFSF9, TM4SF20, ITGA11, KDM7A, TSTD1, MAP1LC3B, PDE3B, SUOX, CEP152, APOA4, HEATR5A, ZBED8, RGS17, TMBIM1, ZNF554, MST1R, EML6, FKTN, TECPR2, THEM4, S100A1, CRYBG1, LIMCH1, SACK1B, TMEM207, IL1R2, GLUD1, NQO1, ITIH6, CCDC61, GPATCH2L, CEP295NL, GRIK4, LARP6, SCGN, FETUB, DZIP3, NPLOC4, TNIP1, CHRNA4, LRRC7, CLIP4, RAB11FIP5, HCN2, SPTLC3, PSMB7, PARP15, PID1, IGDCC3, KAZALD1, DSG2, CKMT2, RHPN2, RAB6B, NOS2, PNMA5, CBS, CYP7A1, GCNT7, PLA2G4E, GPC5, UBASH3B, AK7, PSMB2, MROH8, PSMD7, RASSF1, GCNT3, RLF, SPOCK2, SLC38A4, MYO18A, SLC2A14, KIAA0319, CDA, TRAF5, CCDC142, ST8SIA6, IQCN, DPYSL3, ZNF460, ARHGEF39, THAP3, C21orf58, OAT, NXPH3, IL6R, LGALS2, CARD14, HOXA13, TST, SYNE1, PTPRH, ASPM, SOWAHA, CCNT1, PKDCC, SH2B2, STUM, ACADM, SEC24A, ZNF300, SYT15, PECAM1, CYP2S1, RDM1, CIART, BNIP5, CAV1, CITED2, GSTA2, PNCK, PRODH2, NPPB, HYAL2, TRIM67, DPYD, MNMIP1, EEF1A2, SLC34A1, TRPC6, RAB27B, MEF2D, ARHGAP45, RGN, PRX, ARK2N, PLOD2, GRK4, FRK, H4C8, ZNF844, SETD5, CCR1, TSC22D2, MYL5, HIF3A, CCDC9B, ANGPTL3, TRIM36, CACNA1F, FBXO30, COLEC11, ASPG, EDN3, MARCHF2, DDIT4, KRT8, SLC35F6, ENO3, SAMHD1, DGKK, WDR45B, ME3, TOMM5, DCDC2, NEURL3, FHL2, LZTS1, GNRH2, PSMC4, ANXA8L1, JAG1, TUBA4A, FAM227A, SLC38A3, ACOT1, SLCO4A1, SPATA31H1, CCL20, ENG, DPCD, RND3, SERPINB9, PIM2, CLDN16, TBC1D15, PROCR, MUC5AC, AR, FOXJ1, NFKBID, CA2, SLC11A2, GPRASP1, ZFP36, TRNP1, CFAP251, SRPK3, ATF3, PGBD4, C11orf86, NPR3, CXCL8, OSGIN1, RCOR1, ZNF324B, AIF1, IFT27, MPZL3, TFE3, TTPAL, GLB1L, SLC20A1, ETS2, RASSF2, S100G, TVP23C, OSBPL7, RAB3D, PSMA7, PIM3, SLC43A3, MMP13, DHDH, SENP5, CHRNA1, LGALS4, RNF39, HMGB3, IGFBP6, CCDC13, SOX5, HECW2, HLF, NRXN3, KIF12, TRPV3, SLC26A7, FYB2, HEXD, UNC13D, TMSB4X, POFUT1, SEPHS2, BEND3, STEAP3, PDLIM2, CCDC18, FAHD1, SLC16A8, CIMAP3, SLC7A9, GRPEL1, WDR97, LRRC56, ADH1C, SPAG16, DARS2, PXMP2, TTPA, CACNA1I, FMO4, SLC9C1, FOXD2, RANBP17, NFKB2, XPNPEP2, FLNA, RASSF7, PGM1, FREM1, GBA1, INO80D, JUNB, SULT1E1, TSKU, DRD2, NGFR, ACVR1C, INSIG2, MAT1A, SMIM10L2B, EGR1, APOB, PIH1D2, DGAT2, ZNF319, TGIF1, SLC45A3, MYO1D, PSAPL1, MAPRE3, GADD45G, TBC1D16, AXL, E2F6, RYR2, TOMM40L, PIEZO2, SEC24D, TNXB, RELB, PRTN3, NFIL3, PJVK, C3orf62, MICA, H2BC11, SESN3, STAM, ZBED8L, TUBGCP6, U2AF1, QTRT1, THBS3, AADAC, SPDYE3, LRFN1, SEMA3D, LRRC45, RUVBL1, WDR72, TENT4A, PDK1, MOB2, RPS6KA3, NKD1, KCNH2, GSTZ1, ZNF221, GABRR1, SCN9A, FAM169A, XYLB, C5, TP53, UGT2B7, CATSPERG, FTL, GABARAPL1, EME2, HSPA12B, EHHADH, RCN3, RIMS3, GNB3, UGCG, PDE6A, ARHGEF17, AURKC, CRELD1, ZBTB47, GLYATL1, EDN1, BCL3, ARFRP1, LCMT2, GAST, PDLIM3, OPTN, ADCK5, ATP8B2, ZNF778, SOX12, PHYH, SLC39A10, SPHK2, FAT2, SPTSSB, ABHD4, FAM162A, PRSS53, PVALEF, ABCC6, IGSF3, TAF9B, CASP4, CELSR2, TMEM185B, SLC29A3, CDKN1A, GAN, GNG5, CYP2R1, TRMT1L, PCLO, FAM219A, DLL4, JUND, BFSP1, CRABP2, EXPH5, ARMH4, MMP11, CELF3, EID3, DNAJC30, ACSL3, PLEKHO2, GPA33, PADI2, FER1L5, SFXN1, ROS1, PLEKHG2, NCBP2, TMEM52B, PRUNE2, EEF1E1, PTPRN, MTURN, EIF4A2, PCK2, HOXB3, RASSF3, WDR5B, PHLDA2, SEM1, ERLIN2, EEF2KMT, PCYT2, ZDHHC24, CFTR, PRRT3, GHDC, RAB27A, AKR1B10, EGFR, MOGAT2, ELFN1, CCL26, LAMA1, LCP1, NHS, STKLD1, MYADM, EYA1, FAM131B, TMEM169, CEP170B, CUL9, UBFD1, LRRC14, NAT1, TKFC, DUSP4, DMAC1, TMCC1, MAP2K1, PCDHGA2, PREP, ACAD10, ALS2CL, MED10, CCDC71, NR4A1, ELF3, CYB561A3, EFNA3, ABTB2, USP37, GSAP, PLK3, FAM81A, MTG1, CCDC121, VARS1, FBXW9, BCL2L1, BNIP3L, NDUFV2, MTHFR, USH1G, AFM, KRCC1, LYRM9, NR1D1, RASGRP1, PDZK1IP1, SDE2, WDR88, TUFT1, ADAMTSL5, ZNF253, LMX1B, TBX15, BLCAP, LIG4, UBR4, KCNC3, NEB, TRIM47, C3AR1, PYCR3, KCNN1, PGGHG, ZFAND2A, PSME4, MECOM, ZNF594, L3HYPDH, SUCO, PTGS2, IL10RA, CERCAM, GDPD1, PEX11A, ADCY1, ZNF611, C8orf82, STXBP5, UPB1, LDLR, BEST1, PPOX, GPX3, BTG1, SLC10A1, ANKK1, TCF7, RPS27, ORM2, ORC1, DUOXA2, CBARP, MEGF6, CPAMD8, SCGB2B2, CLPB, OSBPL6, PSMD2, SCFD2, RNF32, MRPL12, SLC16A7, BTN2A1, AGFG2, SLC4A8, GLYAT, RBM15B, RINT1, KIF1A, NOS1AP, RASSF8, C1QTNF3, ZHX2, GALE, CRKL, MYCN, GRIN2D, VEGFA, CTTNBP2, WDR87, MYH7B, CPM, TGM2, SERPINA4, BRF2, PHRF1, PURB, WNK2, SLC35E4, METTL1, SALL2, WSB1, GALNT5, ZNF620, RTCA, OLFML2B, PKD2, STK24, LDHA, ACTL10, EPHA6, KBTBD8, NECTIN3, PROCA1, NABP1, SLC7A2, FGF11, RNF122, TTC28, PGK1, NFE2, SLC14A2, PRR15, SLC27A5, CLEC3A, ATP5MC1, ANKRD31, HKDC1, SLC44A3, FGFR4, TRAPPC2, RHBG, PHTF1, PRR5, NAMPT, SLC19A1, TLR5, OLR1, TMEM170B, CIRSR, NR4A2, MOCS1, FBP1, MPV17, TLCD3A, PSMD12, SLC10A4, ZNF595, VWA2, ID1, FTCD, EREG, EML1, FUT3, ZCCHC7, B9D1, NOCT, NFKBIA, FUT2, SLCO1A2, RBCK1, FOXQ1, SERPINA11, PIGM, AGBL3, STS, KNG1, UROS, IGSF10, CHST3, MEGF8, RNF223, PFKFB3, CPNE7, NMB, WNT2B, ALDOA, HAUS8, NEK8, MAN1C1, CYP26A1, IL11RA, LEAP2, SNAI1, CHI3L1, SLC25A51, DHRS4L2, NCKIPSD, SAMD10, LIN7A, SLC35D4, ARHGAP24, RNF207, OPLAH, DUSP1, PROC, LRMDA, ARL8A, PLEKHA8, FSIP1, ZDHHC14, NIPSNAP1, RIMKLA, ATP8B4, HINFP, RSRC2, SERTAD4, SYCP3, SRD5A3, UBAP1, PCOLCE2, PTPN13, SLC4A3, PIK3CD, RFXAP, PITHD1, HOXA9, CCDC183, SLC29A2, TMEM150B, DAPK2, ALDH1B1, PRPF3, KRT6A, RDH5, PLXNC1, ZC3H12D, PLK2, MT1X, ERRFI1, SULT1C2, MINPP1, RNF145, SPRY4, MLN, MOCOS, GPD1L, MTARC1, TNS2, KLHL29, DNAJB9, BDH2, LRP8, EFL1, P2RX1, PLEKHG4, PNKD, TAS2R1, GCKR, FBL, CDT1, PNRC1, SCN5A, ODAM, GEM, B4GALNT1, SPTBN5, SLFNL1, ELOVL2, ARFGAP1, ST3GAL2, DENND2C, LRFN3, CATSPERB, CLIC3, SLC6A8, CCDC110, NOXA1, PLEKHA4, MT1E, PSMC6, GDF7, ABCA1, PLEKHA2, PHETA2, LRRC19, KCTD9, MCMDC2, CLDN4, DNAAF2, CYTH1, DUSP8, NGLY1, APOBEC2, ZNF658, BHLHE40, PAG1, CX3CL1, DRICH1, DNPH1, MTRES1, MYCL, GLRX, KLRD1, RTN4IP1, DGAT1, UCHL1, CCDC81, AMDHD2, RELT, CFAP43, SLC17A4, TSPYL2, STOML1, ABCC9, KDM4B, MBLAC2, CXCL3, CAPS, ISM2, VEGFD, TNFAIP8, EIF2A, SLC2A1, MPZ, RAB3A, APOC3, ADARB1, GOLGB1, ZFP69, EIF4E3, DAAM2, HSPA6, HYAL3, NDP, YPEL1, TMT1A, ZBTB12, FAM241B, KRT19, GPCPD1, TRIM50, TM4SF4, C8orf58, TMCO6, PLA2R1, TREH, TRIM45, KRT18, TET2, MN1, PCSK1N, HSPA1A, MAPRE2, PCK1, PAQR6, SUSD4, C1orf52, HBEGF, NEK1, P4HA1, AMER3, GLS2, CALCOCO2, GRIN2A, METAP1D, FCSK, CA14, NKX1-2, MAP1A, PSMA6, SLC30A10, IER3, ITGB1BP2, GABPB2, NHERF4, MAGIX, SLC2A6, PGAM1, ADAMTS13, GPD1, UBE2V1, MPP3, GATA4, COL4A1, TRIB1, MC1R, NPAT, NYAP1, PMFBP1, NCDN, SERPING1, GLIPR1, ZNF512B, GABRA3, TBC1D10C, ZNF780B, RAD9B, TTC31, PDE3A, DDX41, HDDC3, ADGRG1, ZNF302, LBH, CALHM2, ZNF37A, OXLD1, HOXB13, EBF2, RPL41, DSE, GADL1, CBFA2T3, KBTBD11, LGALS9, TMEM145, HERC3, RIT1, KIF26B, MTUS2, DIXDC1, GALNT12, CCDC146, TRAPPC2B, RSBN1L, FANCF, SLC25A11, LGALS3, PLIN2, LDHD, PSPH, NOX1, CLC, SYNDIG1L, LMLN, GYS1, ETV3, FNDC10, CHST14, H2BC8, LARGE2, TMEM250, ZCCHC24, LOX, PLPP6, DNAH3, ACOX2, PSMD11, KATNAL1, GLA, LHX4, LRR1, ANKRD36C, KLB, TSPAN10, PBX4, SPATS2, CYP4F3, DUOX1, TTLL11, RNF169, DISC1, GSTK1, ONECUT2, TRABD2A, CTNS, TMEM108, PHKG1, TINAGL1, STX11, LRP11, ZNF256, FHIP1A, CCNK, MIF4GD, ZNF394, ZNF268, TCTN1, ABCC1, ALDOC, SORD, PHGDH, TEX261, MZF1, CABP7, PEPD, GPR146, RBM45, UGT1A6, ZNF879, ADM, SCN1B, TMEM17, CRIP2, CD200, TNFRSF10A, HSPA13, TICRR, BTNL3, PCCA, DRC11, OVGP1, LTB4R, BAAT, ETAA1, GBE1, SEC24B, GM2A, ALKBH5, CLMP, DNAH6, BSN, GSTA4, ARID5A, FAM151A, ENPP7, SLX4, CEACAM1, STYK1, CHMP6, RHOF, GADD45A, PHF1, GPX4, NARF, ARLN, CDNF
Column: Table1.XLSX-dCaco-2_CoCl2-The_full_list_of_differentially_expressed_genes_in_differentiated_Caco-2_cells_upon_cobalt_II_chlolide_treatment
Caption: Click here for additional data file

Paper: PMC8632048 (part 1 of 2)
